Source: Rummagene, which extracts columns of genes from supplementary tables. Genes are given as human symbols even where the study used another organism, and not in the table's order.

Genes (17): EIF3CL, FKBP1C, GUCA2A, H2BC12L, H3-3A, HBG1, HBG2, NET1, NPIPB5, PGK2, POTEE, POTEG, PPIA, PPIAL4E, RHAG, SELENOH, UQCRHL
Column: 41598_2025_90658_MOESM1_ESM.pdf-2-Gene

Genes (40): ABRACL, ADAM33, AP1S3, ARAP3, BEST4, CASP5, CD151, CNN3, COL5A2, COLGALT1, CYTL1, ECHDC2, FAM20C, GAL3ST4, GRB14, IGFBP2, LAPTM5, MMP14, MSR1, OCIAD2, PABPC1L, PARP9, PCOLCE, PDGFA, PTGFRN, RARRES2, RBM47, RUNX1, S100A13, SLC7A7, SLFN12, TENT5A, TIMP1, TMEM106C, TMEM154, TTYH3, VAV3, WEE1, ZNF217, ZYX
Column: 41598_2025_90658_MOESM1_ESM.pdf-3-Unnamed_1

Genes (41): AK2, AP1S3, BEST4, BTG3, CALD1, CASP3, CLCF1, CRISPLD1, EMP3, ERI1, FABP5, FAM181A, FAM20C, FGFRL1, FNDC3B, G0S2, GALNT3, GINS4, GPX7, LAMC1, MMP2, NNMT, PCOLCE, PDIA4, PPM1M, PSPH, PTX3, RAB42, RCAN1, RGS16, SAA1, SLC2A4RG, STEAP3, TIMP1, TNFRSF12A, TRIP6, UPP1, VASN, WEE1, ZDHHC12, ZYX
Column: 41598_2025_90658_MOESM1_ESM.pdf-4-MYD88

Genes (42): ABCC3, ADAM12, AEBP1, ANKRD53, ARL9, C3orf52, CA3, CASP6, CD151, CD63, CLIC1, COLGALT1, CTF1, DCTD, DIRAS3, DOK3, EFEMP2, EMILIN1, F2RL2, FKBP10, GPR157, HDHD3, HOXC10, IGFLR1, LAMB4, MCUB, MYBPH, PABPC1L, PDGFA, PDPN, PINLYP, PLK3, PLOD3, PYGL, RAB42, RINL, S100A16, SOCS1, TEAD3, TGIF1, TTYH3, TUBA1C
Column: 41598_2025_90658_MOESM1_ESM.pdf-5-PSRC1

Genes (41): ABRACL, ADAMTSL4, ALDH3A1, AVIL, B3GNT7, CAPG, CHI3L1, CLIC1, COL6A1, ECHDC2, ELN, ENPP1, ETV2, F3, FAM114A1, FCHSD1, GAL3ST4, GRB14, HEBP2, IGF2BP3, LAMB4, LAMC1, MRC2, NFE2L3, OTP, PABPC1L, PDGFA, PRICKLE3, PTGFRN, PTPN7, RDH5, RUBCNL, SLC16A3, SLC43A3, TCIRG1, TIMP1, TMEM106C, TMT1B, TPRG1, TUBA1C, WEE1
Column: 41598_2025_90658_MOESM1_ESM.pdf-6-CARD19

Genes (42): ABRACL, ADAM12, BCAT1, BTG3, CASP3, CASP6, CD151, CD63, CLCF1, COL5A2, COLGALT1, CRISPLD1, DNAH11, DPY19L1, EMILIN1, ERI1, FAM20C, FKBP10, FNDC3B, GINS4, GPX7, HEXB, IGFBP2, IGFLR1, ITPRIPL1, MCUB, MMP2, MYD88, PCOLCE, PDIA4, PLOD3, PSPH, PTGFRN, PTX3, RAB42, RCAN1, SLC43A3, TMEM106C, TTYH3, VAV3, WEE1, ZYX
Column: 41598_2025_90658_MOESM1_ESM.pdf-7-ADGRE5

Genes (20): AK2, ANKRD53, ARPC1B, BANK1, CA3, CD151, CD72, COL6A1, COLGALT1, FAM20C, GPX7, IGFLR1, LAMB4, PABPC1L, PCOLCE, PLOD3, RHOC, SLC2A4RG, TCIRG1, ZYX
Column: 41598_2025_90658_MOESM1_ESM.pdf-8-ELN

Genes (9): ADGRD2, AQP1, CNGA3, FEZF1, KCTD19, MGARP, SIX2, SMO, TGM5
Column: 41598_2025_90658_MOESM1_ESM.pdf-9-meGene

Genes (6): HBG1, HBG2, PGK2, POTEG, PPIAL4E, RHAG
Column: 41598_2025_90658_MOESM1_ESM.pdf-10-HBG1

Genes (23): ACOT12, AGBL2, BANF2, CDC42BPG, CFAP77, CNGA3, EGFR, EN2, ESPNL, FAM221A, FOXJ1, FZD7, KCTD19, MAB21L2, OCSTAMP, PLSCR2, RASSF10, RIPOR3, SLC28A1, SMO, TGM5, VOPP1, WNT16
Column: 41598_2025_90658_MOESM1_ESM.pdf-10-BANF2

Genes (40): ABCC3, ADGRE5, AEBP1, CAPG, CASP3, CASP6, CD151, CD63, CHI3L1, EFEMP2, EGFR, EMP3, FZD7, GPX7, HOXC10, MMP14, MSR1, MYBPH, MYD88, OCIAD2, OTP, PARP9, PCOLCE, PDIA4, PTX3, PYGL, RASSF10, RGS16, RUNX1, S100A13, SAA1, SLC16A3, SLC2A4RG, SLC7A7, TGIF1, TMT1B, TRIP6, TUBA1C, VAV3, ZNF217
Column: 41598_2025_90658_MOESM1_ESM.pdf-12-Gene_symbol

Genes (41): ADAM12, ADAM33, AGBL2, AQP1, ARL9, BCAT1, CALD1, CLIC1, CNN3, COL6A1, CRISPLD1, DIRAS3, ELN, EN2, ENPP1, ERI1, F2RL2, FABP5, FAM20C, FGFRL1, FKBP10, FNDC3B, GALNT3, IGF2BP3, IGFBP2, LAMC1, NNMT, PDPN, PLOD3, PTGFRN, RAB42, S100A16, SLC43A3, SMO, SOCS1, STEAP3, TCIRG1, UPP1, VOPP1, WEE1, ZDHHC12
Column: 41598_2025_90658_MOESM1_ESM.pdf-13-LAPTM5

Genes (41): ABRACL, ACOT12, ADAMTSL4, AK2, AP1S3, ARPC1B, AVIL, B3GNT7, CASP5, CDC42BPG, CLCF1, CNGA3, COL5A2, DOK3, ETV2, F3, FAM181A, G0S2, GINS4, HEXB, ITPRIPL1, LAMB4, MAB21L2, MMP2, PDGFA, PLK3, PSPH, PSRC1, PTPN7, RARRES2, RBM47, RCAN1, RDH5, RHOC, TENT5A, TGM5, TIMP1, TNFRSF12A, VASN, WNT16, ZYX
Column: 41598_2025_90658_MOESM1_ESM.pdf-14-DCTD

Genes (41): ADGRD2, ANKRD53, BANF2, BEST4, BTG3, C3orf52, CA3, CARD19, CD72, CFAP77, COLGALT1, CTF1, DNAH11, DPY19L1, ECHDC2, EMILIN1, ESPNL, FEZF1, FOXJ1, GAL3ST4, GPR157, GRB14, HDHD3, IGFLR1, KCTD19, MCUB, MGARP, NFE2L3, OCSTAMP, PABPC1L, PINLYP, PLSCR2, PPM1M, RINL, RIPOR3, SIX2, SLC28A1, TEAD3, TMEM106C, TMEM154, TTYH3
Column: 41598_2025_90658_MOESM1_ESM.pdf-15-FAM221A

Genes (11): ALDH3A1, ARAP3, BANK1, CYTL1, FAM114A1, FCHSD1, HEBP2, MRC2, PRICKLE3, RUBCNL, SLFN12
Column: 41598_2025_90658_MOESM1_ESM.pdf-16-TPRG1

Paper: PMC11833133
